Paper: PMC11659828
Gene lists read by software from the paper's tables and supplementary files (Rummagene). Names were converted to human gene symbols, whatever the organism studied; row order is not kept.

Column: ijmsv22p0197s1.pdf-0-Target
Genes (10): AHNAK APLN APLNR CD86 COL6A3 GAPDH IL10 IRF9 LAMB1 RFX2
